Gene lists read by software from the paper's tables and supplementary files (Rummagene). Names were converted to human gene symbols, whatever the organism studied; row order is not kept.

Genes (11): BRD4, EGFR, ETV4, FOXO1, INSR, MAST2, NOTCH1, PDGFB, PRKCB, RSPO2, TFE3
Column: 12916_2022_2362_MOESM1_ESM.docx-0-ABL1
Caption: fusion panel (Novogene, Tianjin, China), consisting of the 95 genes listed in Additional file **1**  Additional file 1: Table S1. The gene panel used in RNA NGS. Table S2. Characteristics of NSCLC patients who underwent DNA NGS. Table S3. Clinicopathological features of NSCLC cases with exonic- or intronic/intergenic/mixed-breakpoint fusions. Table S4. Exonic-breakpoint fusions identified by DNA NGS in paired samples from the same patient. Table S5. The clinical outcomes of matched targeted therapy in NSCLC cases with exonic-breakpoint fusions. Table S6. Baseline characteristics of 67 NSCLC patients with RNA NGS/IHC-confirmed ALK fusions who received first-line crizotinib. Table S7. Clinical response to crizotinib treatment for NSCLC patients with intronic-breakpoint or exonic-breakpoint ALK fusions confirmed by RNA NGS/IHC

Genes (11): CALCA, EPC1, ETV5, FUS, JAK2, MEAF6, NOTCH2, PDGFRA, PTH, RSPO3, TFEB
Column: 12916_2022_2362_MOESM1_ESM.docx-0-AKT1

Genes (11): CAMTA1, ERBB2, ETV6, GLI1, JAZF1, MET, NRAS, PDGFRB, PTK2B, SLC5A5, TFG
Column: 12916_2022_2362_MOESM1_ESM.docx-0-AKT3

Genes (11): CCNB3, ERBB4, EWSR1, GNAS, KRAS, MRTFB, NRG1, PIK3CA, RAF1, SS18, THADA
Column: 12916_2022_2362_MOESM1_ESM.docx-0-ALK

Genes (11): CCND1, ERG, FGFR1, HMGA2, KRT20, MSMB, NTRK1, PKN1, RARA, STAT6, TMPRSS2
Column: 12916_2022_2362_MOESM1_ESM.docx-0-ARHGAP26

Genes (11): CIC, ESR1, FGFR2, HRAS, MAML2, MUSK, NTRK2, PLAG1, RELA, TAF15, TTF1
Column: 12916_2022_2362_MOESM1_ESM.docx-0-AXL

Genes (11): CTNNB1, ESRRA, FGFR3, IDH1, MAP2K1, MYB, NTRK3, PPARG, RET, TCF12, YWHAE
Column: 12916_2022_2362_MOESM1_ESM.docx-0-BRAF

Genes (10): DDR2, ETV1, FGR, IDH2, MAST1, NCOA2, NUMBL, PRKCA, ROS1, TERT
Column: 12916_2022_2362_MOESM1_ESM.docx-0-BRD3

Paper: PMC9087946
